Paper: PMC9399252
Source: Rummagene, which extracts columns of genes from supplementary tables. Genes are given as human symbols even where the study used another organism, and not in the table's order.

Column: 41467_2022_32326_MOESM8_ESM.xlsx-KSEA_Kinase-Unnamed_0; 41467_2022_32326_MOESM8_ESM.xlsx-KSEA_Substrate-KINASE
Caption: Data 1, proteome (Supplementary Fig. 14, Supplementary Data 2, 3) and phospho-proteome (Supplementary Fig. 1**5**)  Dataset 5
Genes (71): CDKL5 PRRT2 AKT1 MTOR GSK3B NEK6 NLK MAPK8 PRKCA LATS2 MAPK9 STK38L MAP3K2 MAPKAPK3 PRKG1 MAP3K1 PKN1 MAP3K5 MAPK3 PRKCD MAP2K3 PKD1 RAF1 HIPK2 MAP2K2 TTBK1 PAK4 PAK1 DAPK1 IRAK1 MAPKAPK5 ROCK1 CAMK4 RPS6KA5 PIM2 ROCK2 PAK2 MAPK11 MAPKAPK2 SIK2 MST1 RPS6KA3 MAP2K4 PIM3 DYRK1A CDK1 PAK3 PDK1 NUAK1 PDK2 IKBKB MAP2K1 LATS1 MARK2 PIM1 CAMK1 SGK3 MAP2K6 SGK1 CAMK2B AKT2 SIK1 PRKCE CDK2 CDK5 PAK5 TBK1 MAPK1 PASK DYRK2 TAOK2
